Paper: PMC13520742 (part 1 of 2)
Gene lists read by software from the paper's tables and supplementary files (Rummagene). Names were converted to human gene symbols, whatever the organism studied; row order is not kept.

Column: mmc2.xlsx-ID_Batch_1-Unnamed_4
Genes (1043): A1CF, AACS, AADAC, AADAT, AARS1, AASS, ABAT, ABCB11, ABCB8, ABCC2, ABCC6, ABCD3, ABHD14B, ACAA1, ACAA2, ACACA, ACAD11, ACAD9, ACADL, ACADM, ACADS, ACAT1, ACAT2, ACLY, ACO1, ACO2, ACOX1, ACOX2, ACP1, ACSBG2, ACSF2, ACSL1, ACSL5, ACSM3, ACSM5, ACSS3, ACTA2, ACTB, ACTG1, ACTN2, ACTR1A, ACTR2, ACTR3, ACY1, ADGB, ADH5, ADHFE1, ADK, ADSL, AFMID, AGL, AGMAT, AGPAT2, AGXT, AGXT2, AHCY, AHSA1, AHSG, AIFM1, AK2, AK3, AK4, AKR1A1, AKR1D1, AKR7L, ALAD, ALB, ALDH1A1, ALDH2, ALDH3A2, ALDH4A1, ALDH5A1, ALDH6A1, ALDH7A1, ALDH8A1, ALDH9A1, ALDOB, ALDOC, ALG1, ALMS1, ALPK3, ALYREF, AMACR, AMDHD1, ANPEP, ANXA5, ANXA6, AOC1, AOX1, AP1B1, AP2A2, AP2M1, APMAP, APOA4, APOB, APOH, APOOL, ARCN1, ARF1, ARF4, ARF6, ARHGDIA, ARL1, ARPC1A, ARPC1B, ARPC2, ARPC3, ARPC4, ARPC5, ARPC5L, ASAH1, ASMTL, ASPG, ASPH, ATAD3A, ATIC, ATL2, ATP11C, ATP1A1, ATP1B1, ATP2A2, ATP5F1A, ATP5F1B, ATP5F1C, ATP5F1D, ATP5F1E, ATP5ME, ATP5MF, ATP5MG, ATP5PB, ATP5PD, ATP5PF, ATP5PO, ATP6V1A, ATR, AUH, BAAT, BAHCC1, BCAP31, BCKDHA, BCKDHB, BCOR, BDH2, BKGD, BPHL, BPNT1, BSG, C1QBP, C3, CA2, CALR, CALR3, CALU, CAND1, CANX, CAP1, CAPRIN1, CAPZA2, CAPZB, CAT, CBR1, CBS, CCDC134, CCT2, CCT3, CCT4, CCT5, CCT6B, CCT7, CCT8, CD36, CD81, CDC50A, CDH1, CDH18, CDK5R2, CDK5RAP1, CFL2, CHCHD2, CHCHD3, CHDH, CISD1, CLDN5, CLGN, CLIC4, CLIP1, CLTA, CLTC, CLUH, CLYBL, CMPK1, CMPK2, CNDP2, CNP, COASY, COCH, COL22A1, COMT, COMTD1, COPA, COPB1, COPB2, COPG1, COQ9, COX4I1, COX5A, COX5B, COX7A2, COX7C, COXFA4, CPNE3, CPOX, CPPED1, CPT1A, CPT2, CRAT, CRYL1, CRYZ, CS, CSE1L, CSNK2A2, CTBS, CTH, CTNNA1, CTNNB1, CTNND1, CTSB, CTSD, CTSH, CUTC, CYB5A, CYB5B, CYB5R2, CYP27A1, CYP2W1, CYP39A1, CYP4V2, CYP51A1, DAD1, DAO, DARS1, DBI, DBT, DCAF8, DCXR, DDB1, DDC, DDOST, DDT, DDX3X, DDX5, DECR1, DECR2, DEPDC1, DERL1, DHRS7, DHRS7B, DHTKD1, DHX15, DLAT, DLD, DLST, DMGDH, DNAH5, DNAJA2, DNAJA3, DNAJC11, DNM1, DNM3, DPYD, DPYS, DSCAML1, DSP, DSTN, DYNC1H1, EBP, ECHDC3, ECI1, ECI2, EDEM3, EEA1, EEF1A1, EEF1B2, EEF1D, EEF1G, EEF2, EHD3, EHHADH, EIF1, EIF2S3, EIF3A, EIF3B, EIF3D, EIF3E, EIF3F, EIF3H, EIF3I, EIF3J, EIF3L, EIF4A2, EIF4A3, EIF4B, EIF4E, EIF4G1, EIF4G2, EIF5, EIF5A2, EIF5B, ELOVL2, ENO1, ENPEP, EPHX2, EPRS1, EPS8L2, EPSTI1, ERGIC1, ERLIN2, ERO1B, ERP29, ERP44, ESD, ETFA, ETFDH, ETHE1, EXT1, FAAH, FABP1, FABP7, FAH, FAHD2A, FAM120A, FAM162A, FAM167A, FARSB, FASN, FASTKD4, FAT1, FAU, FBLL1, FBP1, FDPS, FDX1, FDXR, FERMT2, FGB, FGG, FH, FKBP3, FKBP4, FLAD1, FLNB, FMO3, FTCD, FTH1, FUBP3, G3BP2, GALK2, GALM, GAMT, GANC, GARS1, GART, GATM, GBE1, GC, GCAT, GCDH, GCHFR, GCLC, GCSH, GDA, GDI2, GET3, GFM1, GGACT, GGT5, GK, GLB1, GLDC, GLO1, GLOD4, GLRX, GLRX3, GLRX5, GLUD1, GLUL, GMPS, GNMT, GNPDA1, GOLGB1, GOT1, GOT2, GPAM, GPD1, GPHN, GPI, GPT2, GPX1, GPX3, GPX4, GRB14, GRHPR, GRIA2, GRIN1, GRPEL1, GRSF1, GSPT1, GSR, GSTK1, GSTO1, GSTZ1, GYS2, H6PD, HAAO, HACL1, HADH, HADHA, HADHB, HAGH, HAL, HAO1, HAO2, HDGF, HDHD2, HDHD5, HDLBP, HEBP1, HEXIM1, HGD, HIBADH, HIBCH, HINT2, HIVEP1, HKDC1, HLCS, HMGCL, HMGCS1, HMGCS2, HMOX1, HMOX2, HNMT, HNRNPA2B1, HNRNPA3, HNRNPAB, HNRNPH1, HNRNPH3, HNRNPK, HNRNPM, HNRNPR, HNRNPU, HPD, HPGDS, HSD17B12, HSD17B4, HSDL2, HSF5, HSP90AA1, HSP90B1, HSPA4L, HSPA5, HSPA8, HSPA9, HSPBP1, HSPD1, HSPE1, HYI, HYOU1, IARS2, IDE, IDH1, IDH2, IDH3A, IDO2, IGF2BP2, ILK, IMMT, IMPA1, INA, IPO5, IQGAP2, ISOC1, IVD, IYD, KARS1, KATNAL2, KCNQ4, KDM5B, KHK, KICS2, KMO, KPNB1, KRT18, KYAT1, KYAT3, KYNU, LACTB, LACTB2, LAMP1, LAP3, LBR, LCP1, LDHA, LDHB, LECT2, LETM1, LGMN, LHPP, LIPA, LMAN1, LMAN2, LMNA, LMNB1, LONP1, LONP2, LPGAT1, LRPPRC, LSS, LTA4H, LTF, LYPLA1, LZTS1, MAL2, MANF, MAOA, MAOB, MARS1, MAT1A, MATR3, MCCC1, MCCC2, MDH1, MDH2, ME1, MECR, METTL27, MGLL, MGST1, MIB1, MIF, MIX23, MLYCD, MMUT, MOGS, MOV10, MPC2, MPST, MRPL12, MRPL19, MRPL22, MRPL23, MRPL44, MRPL58, MRPS22, MRPS35, MSN, MT-ATP8, MT-CO1, MT-CO2, MT-ND1, MT-ND2, MT-ND4, MT-ND5, MTARC2, MTDH, MTHFD1, MTHFS, MTM1, MTTP, MTX2, MVD, MVK, MX2, MYCBP, MYG1, MYH10, MYH9, MYL1, MYO1B, MYO1C, NAA60, NACA, NADK2, NAMPT, NARS1, NCEH1, NDRG1, NDUFA10, NDUFA11, NDUFA12, NDUFA13, NDUFA2, NDUFA5, NDUFA6, NDUFA7, NDUFA8, NDUFA9, NDUFAB1, NDUFB10, NDUFB3, NDUFB4, NDUFB5, NDUFB6, NDUFB7, NDUFB8, NDUFB9, NDUFC2, NDUFS1, NDUFS3, NDUFS4, NDUFS5, NDUFS6, NDUFS7, NDUFV1, NDUFV2, NFIA, NHERF1, NIPBL, NIPSNAP1, NIPSNAP2, NIT1, NIT2, NKIRAS1, NME2, NME4, NMRK1, NMT1, NNT, NOX4, NPEPPS, NPM1, NQO1, NSDHL, NSF, NSUN7, NT5C2, NT5C3B, NT5DC4, NTNG1, NUCB2, NUCLEOLIN, NUDT1, NUDT16L1, NUDT5, NUP85, OASL, OAT, OGDH, OGN, OLA1, OSBP2, OSTF1, OXA1L, P4HA1, P4HB, PA2G4, PABPC1, PABPC4, PAFAH1B2, PAH, PAICS, PAPSS2, PARK7, PARP16, PBLD, PCBD1, PCBP2, PCCA, PCCB, PCSK5, PCYOX1, PDE1A, PDHA1, PDHB, PDHX, PDIA3, PDIA4, PDIA6, PDXK, PEBP1, PECR, PEX5, PFKFB2, PFKFB4, PFKM, PFN2, PGAM1, PGD, PGK1, PGM1, PGM2, PGRMC1, PHB1, PHB2, PHF20L1, PIEZO2, PITHD1, PITPNB, PITX2, PKDREJ, PKM, PLIN2, PLS3, PMPCA, PMVK, PNPLA4, PNPLA8, PODN, POLD2, POLDIP2, POR, PPA1, PPA2, PPAT, PPFIA1, PPIA, PPIB, PPID, PPIF, PPP1CA, PRDM10, PRDX1, PRDX3, PRDX4, PRDX6, PRPS2, PRUNE1, PSAP, PSAT1, PSMA1, PSMA2, PSMA3, PSMA4, PSMA5, PSMA7, PSMB2, PSMB3, PSMC1, PSMC2, PSMC3, PSMC3IP, PSMC5, PSMC6, PSMD11, PSMD12, PSMD13, PSMD14, PSMD2, PSMD3, PSMD6, PSMD7, PSME3, PSPH, PTBP1, PTBP2, PTGES2, PTGES3, PTGR1, PTGR2, PTGR3, PWP2, PYGL, QDPR, QPRT, RAB10, RAB15, RAB1A, RAB2A, RAB35, RAB43, RAB6A, RAB7A, RAB8A, RAB8B, RAC1, RACK1, RAD51, RAN, RAPGEF2, RARS1, RBBP4, RBP4, RBP5, RDH16, RDX, RECQL4, RER1, RETSAT, RGN, RHOA, RIDA, RMDN1, RMDN2, RNF213, RNPEP, RPL10A, RPL11, RPL12, RPL13, RPL14, RPL21, RPL23, RPL23A, RPL24, RPL26, RPL27, RPL27A, RPL3, RPL30, RPL31, RPL32, RPL35A, RPL4, RPL5, RPL7, RPL7A, RPL8, RPL9, RPLP0, RPLP1, RPLP2, RPN1, RPN2, RPS10, RPS11, RPS12, RPS13, RPS14, RPS15, RPS15A, RPS16, RPS17, RPS19, RPS2, RPS20, RPS21, RPS23, RPS24, RPS25, RPS26, RPS28, RPS3, RPS3A, RPS4X, RPS7, RPSA, RRBP1, RTCB, RTN4, SACM1L, SAMD3, SAMM50, SAR1B, SARDH, SARS1, SCARB2, SCCPDH, SCD, SDHA, SDHB, SDHC, SDHD, SDSL, SEC11C, SEC13, SEC22B, SEC23A, SEC24A, SEC24C, SEC31A, SEC31B, SEC61A1, SEC61B, SEPTIN7, SERBP1, SERPINC1, SETD3, SF3B1, SF3B3, SFPQ, SFXN1, SFXN2, SGPL1, SH3GL1, SHMT1, SHMT2, SLC16A2, SLC25A1, SLC25A11, SLC25A12, SLC25A13, SLC25A20, SLC25A3, SLC25A4, SLC25A5, SLC25A6, SLC26A5, SLC2A2, SLC37A4, SLC40A1, SLC4A1, SLC51A, SLCO1A2, SMU1, SNAP23, SNRPB, SNRPD3, SNRPG, SNTB1, SNX12, SNX2, SNX3, SNX5, SNX6, SOD1, SORD, SPCS1, SPCS3, SPR, SPTAN1, SPTBN1, SQOR, SRPRB, SRSF1, SRSF2, SSR1, ST13, ST14, STAT1, STEAP3, STOML2, STT3A, STT3B, STX18, STXBP1, SUCLG1, SUCLG2, SULT1C3, SULT6B1, SUOX, SURF4, SYNCRIP, SYNE3, TAGLN, TAGLN2, TALDO1, TANGO2, TARS1, TCEANC, TCP1, TEX14, TFG, TGM2, TGM3, THNSL2, THOP1, THYN1, TIMCC, TIMM13, TIMM44, TIMM50, TKFC, TKT, TLN1, TLN2, TMED10, TMED2, TMED4, TMED7, TMEM126A, TMEM167A, TMF1, TMLHE, TMT1A, TOMM70, TPI1, TPMT, TPT1, TRA2A, TRAP1, TSEN2, TSFM, TST, TTC36, TTC38, TTPA, TTR, TUBA1B, TUBB3, TUBB4B, TUBB6, TUBGCP6, TXN, TXNDC12, TXNDC17, TXNL1, UBAP2L, UBE2L3, UBE2N, UBE2V2, UFD1, UGDH, UGP2, UGT8, UPB1, UQCR10, UQCR11, UQCRB, UQCRC1, UQCRFS1, UROC1, UROD, USO1, USP14, USP43, USP5, USP7, USP8, VAPA, VAT1, VAT1L, VCL, VCP, VDAC1, VDAC2, VDAC3, VIM, VKORC1L1, VPS29, VPS35, VWA8, WDR1, WLS, WTAP, XDH, XKR7, XPNPEP3, XPO7, YARS1, YBX1, YWHAE, YWHAG, YWHAQ, YWHAZ

Column: mmc2.xlsx-ID_Batch_2-Unnamed_4
Genes (971): A1CF, AACS, AADAC, AARS1, AASS, ABAT, ABCB11, ABCC2, ABCC6, ABCD3, ABCE1, ABCG2, ABHD14B, ACAA1, ACAA2, ACACA, ACAD11, ACAD9, ACADL, ACADM, ACADS, ACAT1, ACAT2, ACLY, ACO1, ACO2, ACOX1, ACOX2, ACP1, ACSBG1, ACSBG2, ACSF2, ACSL1, ACSL5, ACSM5, ACSS3, ACTA2, ACTB, ACTG1, ACTN2, ACTR2, ACTR3, ACY1, ADAMTSL1, ADAP2, ADH5, ADHFE1, ADI1, ADK, ADSL, AFG3L2, AFMID, AGL, AGMAT, AGPAT2, AGXT, AGXT2, AHCY, AHSG, AIFM1, AK2, AK3, AK4, AKR1A1, AKR1D1, AKR7L, ALAD, ALB, ALDH1A1, ALDH2, ALDH4A1, ALDH5A1, ALDH6A1, ALDH7A1, ALDH8A1, ALDH9A1, ALDOB, ALMS1, AMACR, AMDHD1, ANKS3, ANP32A, ANPEP, ANXA1, ANXA2, ANXA5, ANXA6, AOC1, AP1B1, AP2A2, AP2B1, AP2M1, AP3B1, APMAP, APOA4, APOB, APOH, APOOL, APPBP2, AQP3, ARCN1, ARF1, ARF4, ARF6, ARHGDIA, ARL1, ARPC1A, ARPC1B, ARPC2, ARPC3, ARPC4, ARPC5, ASAH1, ASMTL, ASPG, ASPH, ATAD3A, ATIC, ATL2, ATP1A1, ATP1B1, ATP2A2, ATP5F1A, ATP5F1B, ATP5F1C, ATP5F1D, ATP5F1E, ATP5ME, ATP5MF, ATP5MG, ATP5PB, ATP5PD, ATP5PF, ATP5PO, ATP6V1A, ATP6V1E1, AUH, B3GAT1, BAAT, BAZ1A, BCAP31, BCKDHA, BCKDHB, BDH2, BKGD, BLMH, BPHL, BPNT1, BRWD1, BSG, C1QBP, C1S, CA2, CACNA1B, CALR, CALR3, CALU, CAND1, CANX, CAPRIN1, CAPZA2, CAPZB, CAT, CBR1, CBS, CCT2, CCT3, CCT4, CCT5, CCT6B, CCT7, CCT8, CD36, CD81, CDK5R2, CFL2, CHCHD2, CHCHD3, CHCHD6, CHDH, CISD1, CISD3, CLGN, CLIC4, CLPX, CLTA, CLTC, CLUH, CMPK1, CMPK2, CNDP2, COASY, COCH, COL22A1, COMT, COMTD1, COPA, COPB1, COPB2, COPG1, COQ9, COX4I1, COX5A, COX5B, COX7A2, COX7A2L, COX7C, COXFA4, CPPED1, CPT1A, CPT2, CRAT, CROT, CRYL1, CRYZ, CS, CSE1L, CTH, CTNNA1, CTNNB1, CTNND1, CTSA, CTSB, CTSD, CUEDC1, CYB5A, CYB5B, CYB5R2, CYP27A1, CYP2D6, CYP2W1, CYP39A1, CYP4F8, CYP4V2, CYP51A1, DAO, DAPK3, DARS1, DBI, DBT, DCXR, DDC, DDOST, DDT, DDX10, DDX3X, DDX5, DECR1, DEPDC1, DHRS7, DHRS7B, DHTKD1, DHX15, DKC1, DLAT, DLD, DLST, DMGDH, DNAJA2, DNAJA3, DNAJB11, DNAJC11, DNM1, DNM1L, DOCK7, DOK7, DPYS, DSCAML1, DSTN, DYNC1H1, EBP, ECHDC2, ECI1, ECI2, EEA1, EEF1A1, EEF1A2, EEF1B2, EEF1D, EEF1G, EEF2, EHD3, EHHADH, EIF2B1, EIF2S1, EIF3A, EIF3E, EIF3H, EIF3I, EIF3J, EIF3M, EIF4A2, EIF4A3, EIF4E, EIF4G1, EIF4G2, EIF5, EIF5A2, EIF5B, ELOVL2, ENO1, EPB41, EPHX2, EPRS1, EPSTI1, ERGIC1, ERLIN2, ERO1B, ERP29, ERP44, ESD, ETFA, ETFDH, ETV7, EXOC6, FAAH, FABP1, FABP7, FAH, FAM162A, FAM167A, FARSB, FASN, FASTKD4, FAU, FBLL1, FBP1, FDPS, FDX1, FDXR, FERMT2, FGG, FH, FKBP4, FLNB, FMO3, FNIP1, FTCD, FTH1, FUBP3, G3BP1, GALM, GAMT, GANC, GARS1, GART, GATD1, GATM, GBE1, GCAT, GCDH, GCHFR, GCLM, GCSH, GDI2, GET3, GFM1, GGACT, GK, GLB1, GLDC, GLO1, GLOD4, GLRX, GLRX3, GLUD1, GLUL, GMPS, GNB1, GNMT, GOLGB1, GOT1, GOT2, GPAM, GPD1, GPHN, GPI, GPR180, GPT2, GPX1, GPX3, GPX4, GRB14, GRHPR, GRIA2, GRIN2B, GRPEL1, GRSF1, GSR, GSS, GSTK1, GSTO1, GSTZ1, GYS2, H2AX, HAAO, HACL1, HACL2, HADH, HADHA, HADHB, HAGH, HAL, HAO1, HAO2, HDGF, HDHD2, HDLBP, HEBP1, HEXIM1, HGD, HIBADH, HIBCH, HINT2, HIVEP1, HKDC1, HLCS, HMGCL, HMGCS1, HMGCS2, HMOX1, HMOX2, HNMT, HNRNPA2B1, HNRNPA3, HNRNPAB, HNRNPH1, HNRNPH3, HNRNPK, HNRNPM, HNRNPR, HPD, HPGDS, HSD17B12, HSD17B4, HSDL2, HSF5, HSP90AA1, HSP90B1, HSPA4L, HSPA5, HSPA8, HSPA9, HSPBP1, HSPD1, HSPE1, HTRA2, HYOU1, IDH1, IDH2, IDO2, IGFN1, ILK, IMMT, IMPA1, IPO5, IPO7, IQCM, IQGAP2, IQSEC3, ISOC1, ITGB1, IYD, KARS1, KCTD16, KDM5B, KHK, KICS2, KLHL2, KMO, KPNA4, KPNB1, KRT18, KSR1, KYAT3, KYNU, LACTB2, LAMC2, LAMP1, LAP3, LCP1, LDHA, LDHB, LETM1, LGMN, LGR6, LHPP, LIPA, LMAN1, LMAN2, LMNA, LMNB1, LONP1, LONP2, LPGAT1, LRPAP1, LRPPRC, LSM8, LSS, LTA4H, LTF, LYPLA1, MAL2, MANF, MAOA, MAOB, MAP3K8, MAT1A, MDH1, MDH2, ME1, MECR, METTL27, MGLL, MGST1, MICOS13, MIF, MIX23, MLYCD, MMUT, MOGS, MOV10, MPC2, MPST, MRPL12, MRPL58, MRPS35, MSN, MT-ATP6, MT-ATP8, MT-CO1, MT-CO2, MT-ND1, MT-ND2, MT-ND4, MT-ND5, MTARC2, MTDH, MTHFD1, MTHFS, MTTP, MTX2, MVD, MVK, MYCBP, MYH10, MYH9, MYL1, MYO1C, MYO9A, NAA60, NACA, NADK2, NARS1, NCLN, NDRG1, NDUFA1, NDUFA10, NDUFA11, NDUFA12, NDUFA13, NDUFA2, NDUFA5, NDUFA6, NDUFA7, NDUFA8, NDUFA9, NDUFAB1, NDUFB10, NDUFB3, NDUFB4, NDUFB6, NDUFB7, NDUFB8, NDUFB9, NDUFC2, NDUFS1, NDUFS3, NDUFS4, NDUFS5, NDUFS6, NDUFS7, NDUFV1, NDUFV2, NHERF1, NHERF2, NID2, NIPSNAP1, NIPSNAP2, NIT1, NIT2, NME2, NME4, NMNAT3, NMRK1, NMT1, NNT, NOX4, NPEPPS, NPM1, NQO1, NSDHL, NSF, NSUN7, NT5C2, NT5DC4, NTNG1, NUCB2, NUCLEOLIN, NUDT1, NUDT16L1, NUDT5, OASL, OAT, OGDH, OGN, OLA1, OSTF1, P4HB, PA2G4, PABPC1, PABPC4, PAFAH1B1, PAFAH1B2, PAH, PAICS, PAPSS2, PARK7, PARP14, PBLD, PCBD1, PCBP2, PCCA, PCCB, PCYOX1, PDE1A, PDHA1, PDHB, PDHX, PDIA3, PDIA4, PDIA5, PDIA6, PDK4, PEBP1, PECR, PEX5, PFKFB2, PFKM, PGAM1, PGD, PGK1, PGM1, PGM2, PGRMC1, PHB1, PHB2, PIKFYVE, PITPNB, PKDREJ, PKM, PLD6, PLIN2, PLS3, PMPCA, PODN, POR, PPA1, PPA2, PPAT, PPFIA1, PPIA, PPIB, PPID, PPIF, PRDM10, PRDX1, PRDX3, PRDX4, PRDX6, PRPH, PRPS2, PSAP, PSAT1, PSMA1, PSMA2, PSMA4, PSMA5, PSMA7, PSMB3, PSMB5, PSMC1, PSMC2, PSMC3, PSMC5, PSMC6, PSMD12, PSMD13, PSMD2, PSMD3, PSMD6, PSMD7, PSME3, PSPH, PTBP1, PTBP2, PTGES2, PTGES3, PTGR1, PTGR2, PTGR3, PWP2, PYGL, QDPR, QPRT, RAB10, RAB11FIP3, RAB14, RAB1A, RAB21, RAB2A, RAB33B, RAB35, RAB3GAP1, RAB43, RAB7A, RAC1, RACK1, RAD23A, RAN, RAP1GAP2, RBM39, RBMX, RBP4, RBP5, RDH16, RDX, RETSAT, RFFL, RGN, RHOA, RIDA, RIPK2, RMDN1, RNPEP, RPIA, RPL10, RPL10A, RPL11, RPL12, RPL13, RPL14, RPL21, RPL23, RPL23A, RPL24, RPL26, RPL27, RPL27A, RPL3, RPL30, RPL31, RPL32, RPL4, RPL5, RPL7, RPL8, RPL9, RPLP0, RPLP1, RPLP2, RPN1, RPN2, RPS10, RPS11, RPS12, RPS13, RPS14, RPS15, RPS15A, RPS16, RPS17, RPS19, RPS2, RPS20, RPS21, RPS23, RPS24, RPS25, RPS26, RPS28, RPS3, RPS3A, RPS4X, RPS7, RPSA, RRBP1, RTRAF, SAMM50, SAR1B, SARDH, SARS1, SCAPER, SCARB2, SCCPDH, SCD, SCRN3, SDHA, SDHB, SDSL, SEC11C, SEC22B, SEC23A, SEC24A, SEC24C, SEC31A, SEC31B, SEC61B, SEPHS1, SERBP1, SERGEF, SERPINC1, SFXN1, SH3GL1, SHMT1, SHMT2, SLC16A2, SLC25A1, SLC25A11, SLC25A12, SLC25A13, SLC25A20, SLC25A3, SLC25A4, SLC25A5, SLC25A6, SLC2A2, SLC40A1, SLC4A1, SLC4A5, SLC51A, SLCO1A2, SLF2, SMAD6, SNAP29, SNRPB, SNRPD3, SNRPG, SNTB1, SNX2, SNX3, SNX5, SNX6, SOD1, SORBS1, SORD, SPR, SPTAN1, SPTBN1, SPTBN5, SQOR, SRP68, SRSF1, SRSF2, SSR1, ST13, STAT1, STEAP3, STOML2, STT3A, STT3B, STXBP1, SUCLG1, SUCLG2, SULT1C3, SULT6B1, SUOX, SURF4, SYNCRIP, TAF1, TAGLN, TAGLN2, TALDO1, TANGO2, TARS1, TBXT, TCP1, TECPR1, TEX14, TFG, TGM2, THNSL2, THOP1, THYN1, TIMCC, TIMM13, TIMM21, TIMM44, TIMM50, TKFC, TKT, TLN1, TM9SF3, TMED10, TMED2, TMED4, TMED7, TMEM167A, TMF1, TMPRSS9, TMT1A, TOMM70, TOR1A, TPI1, TPM1, TRAP1, TRAPPC8, TSFM, TST, TTC38, TTLL10, TTPA, TTR, TUBB4B, TUBGCP6, TXN, TXNDC17, TXNL1, UAP1, UBAP2L, UBE2L3, UBE2N, UBE2V2, UGDH, UGP2, UPB1, UPF2, UQCR10, UQCR11, UQCRB, UQCRC1, UQCRFS1, UROC1, UROD, USP43, USP5, UTP4, VAPA, VAT1, VCL, VCP, VDAC1, VDAC2, VIM, VKORC1L1, VPS13B, VPS26A, VPS35, VWA8, WDR1, WTAP, XBP1, XDH, YARS1, YWHAE, YWHAG, YWHAQ, YWHAZ, ZBTB2, ZFC3H1, ZFPL1

Column: mmc2.xlsx-ID_Batch_3-Unnamed_4
Genes (616): A1CF, AADAC, AARS1, AASS, ABAT, ABCD3, ABHD14B, ACAA1, ACAA2, ACACA, ACAD9, ACADL, ACADM, ACADS, ACAT1, ACAT2, ACLY, ACO1, ACO2, ACOX1, ACOX2, ACP1, ACSBG2, ACSF2, ACSL1, ACSL5, ACSM3, ACSM5, ACSS3, ACTA2, ACTB, ACTG1, ACTR2, ACTR3, ACY1, ADAP2, ADH5, ADHFE1, ADK, ADSL, AFG3L2, AGL, AGMAT, AGXT, AGXT2, AHCY, AHSG, AIFM1, AK2, AK3, AKR1A1, AKR1D1, AKR7L, ALB, ALDH1A1, ALDH2, ALDH4A1, ALDH5A1, ALDH6A1, ALDH7A1, ALDH8A1, ALDH9A1, ALDOB, AMACR, AMDHD1, ANPEP, ANXA5, ANXA6, AP2A2, AP2M1, AP3B1, APOH, ARCN1, ARF1, ARF6, ARPC2, ASPG, ATIC, ATP1A1, ATP1B1, ATP2A2, ATP5F1A, ATP5F1B, ATP5F1C, ATP5F1D, ATP5F1E, ATP5ME, ATP5MF, ATP5MG, ATP5PB, ATP5PD, ATP5PF, ATP5PO, AUH, BAAT, BCKDHA, BDH2, BKGD, BPHL, BPNT1, C1QBP, CA2, CALR, CALR3, CALU, CAND1, CANX, CAPRIN1, CAPZA2, CAT, CBR1, CBS, CCT2, CCT3, CCT4, CCT5, CCT6B, CCT7, CCT8, CD36, CDK5R2, CFAP61, CFL2, CHCHD2, CHCHD3, CISD1, CLGN, CLTA, CLTC, CMPK1, CMPK2, CNDP2, COCH, COMT, COMTD1, COPA, COPB1, COPG1, COQ9, CORIN, COX4I1, COX5A, COX5B, COX7A2, COX7C, COXFA4, CPT2, CRAT, CRYL1, CRYZ, CSE1L, CTH, CTNNA1, CTSB, CTSD, CUEDC1, CYB5A, CYB5B, CYB5R2, CYP27A1, CYP4V2, CYP51A1, DAO, DBI, DBT, DCXR, DDOST, DDT, DDX3X, DDX43, DECR1, DECR2, DEPDC1, DHRS7, DHTKD1, DLAT, DLD, DLST, DMGDH, DPYS, DSCAML1, DSP, DSTN, DYNC1H1, ECI1, ECI2, EEA1, EEF1A1, EEF1A2, EEF1B2, EEF1G, EEF2, EHHADH, EIF3E, EIF3H, EIF3J, EIF4A2, EIF4G1, EIF5A2, ENO1, EPHX2, EPN2, ERLIN2, ERO1B, ERP29, ERP44, ESD, ETFA, ETFDH, FABP1, FABP7, FAH, FAHD2A, FAM162A, FAM167A, FASN, FBLL1, FBP1, FDPS, FDXR, FERMT2, FH, FMO3, FTCD, FTH1, GAMT, GANC, GART, GATM, GBE1, GCAT, GCDH, GCSH, GDI2, GGACT, GK, GLDC, GLO1, GLRX, GLUD1, GLUL, GNMT, GOLGB1, GOT1, GOT2, GPD1, GPI, GPX1, GPX3, GRB14, GRHPR, GRIA2, GRPEL1, GRSF1, GSTK1, GSTO1, GSTZ1, GYS2, HAAO, HACL1, HADH, HADHA, HADHB, HAGH, HAL, HAO1, HDGF, HDLBP, HEBP1, HEXIM1, HGD, HIBCH, HINT2, HIVEP1, HMCN1, HMGCL, HMGCS1, HMGCS2, HMOX1, HNMT, HNRNPA2B1, HNRNPA3, HNRNPH1, HNRNPK, HNRNPM, HNRNPR, HPD, HPGDS, HSD17B12, HSD17B4, HSDL2, HSF5, HSP90AA1, HSP90B1, HSPA5, HSPA8, HSPA9, HSPBP1, HSPD1, HSPE1, HYOU1, IDH1, IDH2, IMMT, IMPA1, ITGB1, IVD, IYD, KARS1, KATNAL2, KCNN3, KDM5B, KHK, KMO, KRT18, KYAT3, KYNU, LAMP1, LDHA, LDHB, LMNA, LONP1, LPGAT1, LRPPRC, LSS, LTF, MAL2, MAOA, MAOB, MAT1A, MDH1, MDH2, ME1, METTL27, MGLL, MGST1, MIF, MPC2, MPST, MRPL12, MSN, MT-ATP8, MT-CO1, MT-CO2, MT-ND1, MT-ND2, MT-ND5, MTARC2, MTHFD1, MTTP, MTURN, MVK, MYCBP, MYH10, MYH9, NACA, NADK2, NAP1L1, NARS1, NDUFA10, NDUFA11, NDUFA12, NDUFA13, NDUFA2, NDUFA5, NDUFA6, NDUFA7, NDUFA8, NDUFA9, NDUFAB1, NDUFB10, NDUFB3, NDUFB6, NDUFB8, NDUFB9, NDUFC2, NDUFS1, NDUFS3, NDUFS5, NDUFS7, NDUFV1, NDUFV2, NHERF1, NIPSNAP1, NIPSNAP2, NME2, NME4, NNT, NPEPPS, NPM1, NQO1, NSUN7, NT5C2, NT5DC4, NUCB2, NUCLEOLIN, NUDT1, NUDT16L1, NUDT5, OASL, OAT, OGDH, OGN, P4HB, PABPC1, PABPC4, PAFAH1B2, PAH, PAICS, PAPSS2, PARK7, PARP14, PBLD, PCBD1, PCBP2, PCCA, PCCB, PCYOX1, PDHA1, PDHB, PDHX, PDIA3, PDIA4, PDIA6, PEBP1, PEX5, PFKFB2, PFKM, PGAM1, PGK1, PGM1, PGM2, PHB1, PHB2, PJA2, PKM, PLS3, PODN, POR, PPA1, PPA2, PPAT, PPFIA1, PPIA, PPIB, PPID, PPIF, PRDX1, PRDX3, PRDX6, PRKAR2A, PRPS2, PSAP, PSAT1, PSMA1, PSMA7, PSMC6, PSMD12, PSMD13, PTBP1, PTGR1, PWP2, PYGL, QDPR, QPRT, RAB10, RAB35, RACK1, RAN, RBP4, RBP5, RBPJL, RDH16, RDX, RETSAT, RGN, RHOA, RIDA, RMDN1, RPL10A, RPL11, RPL12, RPL13, RPL21, RPL23, RPL24, RPL27A, RPL3, RPL30, RPL31, RPL4, RPL5, RPL7, RPLP0, RPLP1, RPLP2, RPN1, RPN2, RPS10, RPS11, RPS12, RPS13, RPS15, RPS15A, RPS16, RPS17, RPS2, RPS20, RPS21, RPS24, RPS25, RPS26, RPS28, RPS3, RPS3A, RPS4X, RPS7, RPSA, SAMM50, SAR1B, SARDH, SCCPDH, SDHA, SDHB, SDSL, SEC11C, SEC22B, SEC24C, SERPINC1, SFXN1, SHMT1, SHMT2, SLC25A1, SLC25A11, SLC25A12, SLC25A13, SLC25A20, SLC25A3, SLC25A4, SLC25A5, SLC25A6, SLC4A1, SLCO1A2, SMAD6, SNRPD3, SNRPG, SNX5, SNX6, SOD1, SORD, SPR, SPTAN1, SQOR, SSR1, ST13, STAT1, STEAP3, STOML2, STXBP1, SUCLG1, SUCLG2, SULT1C3, SUOX, SURF4, SYNCRIP, TAGLN, TALDO1, TCP1, TEX14, TFG, TGM2, THNSL2, TIMM13, TKFC, TKT, TLN1, TMED10, TMEM167A, TMF1, TMT1A, TNFRSF21, TOMM70, TPI1, TRAP1, TSFM, TST, TTC38, TTR, TUBB1, TUBB4B, TXN, TXNDC17, TXNL1, UGDH, UGP2, UPB1, UPF2, UQCR10, UQCRB, UQCRC1, UQCRFS1, UROC1, VAPA, VCP, VDAC1, VDAC2, VKORC1L1, VPS35, WBP2, WLS, WTAP, XBP1, XDH, YWHAE, YWHAG, YWHAZ

Column: mmc2.xlsx-ID_Batch_4-Unnamed_4
Genes (604): A1CF, AADAC, ABAT, ABCA4, ABCD3, ABHD14B, ACAA1, ACAA2, ACACA, ACAD11, ACAD9, ACADL, ACADM, ACADS, ACADSB, ACAT1, ACAT2, ACLY, ACO1, ACO2, ACOX1, ACOX2, ACP1, ACSF2, ACSL1, ACSL5, ACSM5, ACSS3, ACTA2, ACTB, ACTG1, ACTN2, ACTR3, ACY1, ADH5, ADHFE1, ADK, ADSL, AGL, AGMAT, AGXT2, AHCY, AIFM1, AK2, AK3, AKR1A1, AKR1D1, AKR7L, ALAD, ALB, ALDH1A1, ALDH2, ALDH4A1, ALDH5A1, ALDH6A1, ALDH7A1, ALDH8A1, ALDH9A1, ALDOB, ALMS1, AMACR, AMDHD1, ANGPT2, ANPEP, ANXA5, ANXA6, AP2A2, APCDD1, APOA4, ARF1, ARPC3, ATAD3A, ATIC, ATP1A1, ATP2A2, ATP5F1A, ATP5F1B, ATP5F1C, ATP5F1D, ATP5F1E, ATP5ME, ATP5MF, ATP5MG, ATP5PB, ATP5PD, ATP5PF, ATP5PO, AUH, BAAT, BCKDHA, BDH2, BKGD, BPHL, BPNT1, BST1, C1QBP, CA2, CALR, CALR3, CALU, CAND1, CANX, CAPN3, CAPRIN1, CAPZA2, CAT, CBR1, CBS, CCT2, CCT3, CCT4, CCT5, CCT6B, CCT7, CCT8, CD36, CDCA8, CDH18, CDK5R2, CFAP251, CFAP61, CFL2, CHDH, CISD1, CKAP5, CLCA1, CLTA, CLTC, CMPK1, CNDP2, COMT, COMTD1, COPA, COPB1, COQ9, COX4I1, COX5A, COX5B, COX7A2, COX7C, COXFA4, CPT1A, CPT2, CRAT, CRYL1, CSE1L, CTH, CTNND1, CTSB, CTSD, CYB5A, CYB5B, CYB5R2, CYP27A1, CYP4V2, DAO, DARS1, DBI, DCXR, DDOST, DDT, DDX3X, DECR1, DEPDC1, DHRS7, DHTKD1, DLAT, DLD, DLST, DMGDH, DNAJA2, DNMT3A, DPYS, DSCAML1, DSTN, ECI1, ECI2, EEF1A1, EEF1A2, EEF1B2, EEF1G, EEF2, EHHADH, EIF3E, EIF4A2, EIF5A2, EML6, ENO1, EPHX2, ERLIN2, ERP29, ERP44, ESD, ETFA, ETFDH, FABP1, FABP7, FAH, FAM162A, FAM167A, FAP, FASN, FBLL1, FBP1, FDPS, FH, FMO3, FTCD, FTH1, GALM, GAMT, GANC, GARS1, GART, GATM, GBE1, GCAT, GCDH, GCSH, GDI2, GFM1, GFOD1, GGACT, GK, GLDC, GLO1, GLRX, GLUD1, GLUL, GNMT, GOLGB1, GOT1, GOT2, GPD1, GPI, GPX1, GPX3, GRHPR, GRIA2, GRPEL1, GRSF1, GSTK1, GSTO1, GSTZ1, GYS2, HAAO, HACL1, HADH, HADHA, HADHB, HAGH, HAL, HAO1, HDGF, HDHD2, HDLBP, HEBP1, HERC2, HEXIM1, HGD, HIBADH, HIBCH, HINT2, HIVEP1, HIVEP2, HKDC1, HMGCS1, HMGCS2, HMOX1, HNRNPA2B1, HNRNPA3, HNRNPK, HNRNPM, HNRNPR, HOGA1, HPD, HPSE, HSD17B12, HSD17B4, HSDL2, HSF5, HSP90AA1, HSP90B1, HSPA5, HSPA8, HSPA9, HSPBP1, HSPD1, HSPE1, IDE, IDH1, IDH2, IDO2, ILK, IMMT, IYD, KARS1, KDM5B, KMO, KRT18, KYAT3, LDHA, LDHB, LHPP, LMNA, LMNB1, LPGAT1, LRP5, LRPPRC, LTA4H, LTF, MARS1, MAT1A, MDH1, MDH2, ME1, MED12, METTL27, MGLL, MGST1, MICOS13, MIF, MMUT, MOGS, MPC2, MPST, MRPL12, MSN, MT-ATP8, MT-CO2, MT-ND1, MT-ND2, MT-ND5, MTARC2, MTHFD1, MTTP, MTX2, MYH10, MYH9, MYL2, MYO1H, N4BP1, NACA, NADK2, NAP1L1, NDUFA10, NDUFA11, NDUFA12, NDUFA13, NDUFA2, NDUFA5, NDUFA6, NDUFA7, NDUFA8, NDUFA9, NDUFAB1, NDUFB10, NDUFB3, NDUFB4, NDUFB6, NDUFB8, NDUFB9, NDUFS1, NDUFS3, NDUFS7, NDUFV1, NDUFV2, NHERF1, NIPSNAP1, NME2, NME4, NNT, NPM1, NQO1, NT5C2, NT5DC4, NUCB2, NUCLEOLIN, NUDT1, NUDT16L1, NUDT5, OAT, OGDH, OGN, ORC5, P4HB, PABPC1, PABPC4, PAFAH1B2, PAH, PAICS, PAPSS2, PARK7, PBLD, PCBD1, PCBP2, PCCA, PCCB, PCYOX1, PDHA1, PDHB, PDHX, PDIA3, PDIA4, PDIA6, PDK4, PEBP1, PECR, PEX5, PFKFB2, PFKP, PGAM1, PGD, PGK1, PGM1, PGM2, PHB1, PHB2, PLS3, PODN, POLDIP2, POR, PPA1, PPA2, PPAT, PPFIA1, PPIA, PPIB, PPID, PPIF, PRDX1, PRDX3, PRDX6, PRKAR2A, PRPS2, PSAP, PSAT1, PSMA7, PSMD13, PSME4, PTBP1, PTGES3, PTGR1, PWP2, PYGL, QDPR, QPRT, RAB10, RAB1A, RAB35, RAB7A, RACK1, RAD21, RAN, RBP4, RBP5, RDH16, RETSAT, RGN, RHOA, RIDA, RMDN1, RPL10A, RPL11, RPL12, RPL13, RPL21, RPL23, RPL27A, RPL3, RPL30, RPL31, RPL8, RPL9, RPLP0, RPLP1, RPLP2, RPN1, RPN2, RPS10, RPS12, RPS13, RPS15, RPS15A, RPS16, RPS17, RPS19, RPS2, RPS20, RPS21, RPS24, RPS25, RPS26, RPS28, RPS3, RPS3A, RPS4X, RPS7, RPSA, SAMM50, SAR1B, SARDH, SCARB2, SCCPDH, SDHA, SDHB, SEC11C, SEC22B, SEC23A, SEC24C, SERBP1, SFXN1, SHMT1, SHMT2, SI, SLC25A1, SLC25A11, SLC25A12, SLC25A13, SLC25A20, SLC25A3, SLC25A4, SLC25A5, SLC25A6, SLC2A2, SLC4A1, SLCO1A2, SNRPD3, SOD1, SORD, SPR, SPTAN1, SPTBN1, SQOR, SSR1, ST13, ST18, STK36, STOML2, STT3A, SUCLG1, SUCLG2, SULT1C3, SULT6B1, SUOX, SURF4, SYNCRIP, TAGLN, TAGLN2, TALDO1, TANGO2, TARBP1, TCP1, TECPR1, TEX14, THNSL2, TIMM13, TKFC, TKT, TMEM167A, TMF1, TMT1A, TOMM70, TPI1, TPM4, TRAP1, TRIM24, TST, TUBB3, TUBB4B, TUBGCP6, TXN, TXNDC17, TXNL1, UBE2L3, UBE2V2, UGDH, UGP2, UPB1, UQCR10, UQCRB, UQCRC1, UQCRFS1, UROC1, UROD, USP28, USP43, USP6NL, VAPA, VCP, VDAC1, VDAC2, VGLL4, VIM, VPS35, VWA8, WLS, WTAP, XBP1, XDH, XPNPEP3, YWHAE, YWHAG, YWHAZ
